Paper: PMC13037964
Gene lists read by software from the paper's tables and supplementary files (Rummagene). Names were converted to human gene symbols, whatever the organism studied; row order is not kept.

Column: pone.0345359.s006.xlsx-Sheet1-S4_Table_Differentially_expressed_genes_in_pancreatic_beta_cells
Genes (868): SMARCC2, NCAM1, C17orf58, ERG28, TMX3, SNAPIN, CUL5, MYO1D, NXT1, IFI27L2, COXFA4, TRIP11, NELFCD, GRIA2, DYRK3, DDB1, PRRC1, TCF4, FLYWCH2, UTRN, HLA-A, FABP5, LDHA, NDFIP1, ZNF706, RIOK3, CYBC1, ZNF655, RASGRF1, PHYKPL, TSPAN5, CAMLG, FN3K, TNFRSF11A, ORC4, MAFF, FAM50A, DNAJB1, NT5C2, PRKRIP1, HSPH1, COBLL1, TM2D1, ARGLU1, AFF1, TBCA, QDPR, HGSNAT, CCDC14, ABHD11, HSPA12A, ATP9A, TMEM134, MANEA, SLK, COPA, MAN1B1, PARD3, NDUFC1, DYNC1I1, SLC6A17, TNFSF13, PPP1R3E, ELOF1, SLC35F6, PPP2R1B, BOD1, AZI2, PPP4R3B, MRPS18C, SNCB, GPRIN3, SLC25A45, RFX1, CCDC184, GADD45G, FBXO22, MICU1, BTBD8, RPS29, RNF141, VGF, SNX13, FUCA1, DDX23, TCEA3, CLCN4, EGR1, SLC2A13, TM9SF4, PDE3B, LAGE3, RBM26, REV1, SMIM32, NELFE, BMI1, CALCOCO1, CNBD2, PRSS1, IVNS1ABP, ACYP2, VEZF1, RTL8A, PCIF1, PLK2, OGA, UNC5B, EFR3B, SOX9, TBC1D9B, RELL1, NNMT, AK4, COA1, HIGD2A, SOS2, OPA1, ASCL2, MRPL33, CLCN7, DPM3, ZNF584, NHP2, SCAF4, NALF1, MRPS7, TMEM35B, TMED5, RGS9, PTPRF, ZNHIT1, CACNA1C, TAPBP, RPS4Y1, PLP2, USP33, MSRA, CPNE3, CYB5D2, ARID4B, EPG5, ASPH, SSH2, ZNF518A, AHCTF1, CXXC4, PPP1R3C, SMIM24, ROMO1, LIPT1, DSTN, DYNC1H1, SPTAN1, SPTSSB, VCF1, KIDINS220, ANKRD10, TMEM132A, TYW3, HIPK3, FAAP20, GANAB, MICAL3, ARL4C, DYRK1A, ETNK1, SELENOT, KRIT1, UQCC4, SELENOP, SPAG9, TBPL1, TPP1, SAMD11, MAP4, LARP4, MED23, TCTN3, SUZ12, NBR1, UNC13A, PLA2G1B, FAM241B, HLA-C, PIGK, MRPL47, COQ4, GPD2, FAM3B, ABHD2, RPL3, TRIM33, RB1, GALNT11, ARG2, MRNIP, RIMOC1, SDHAF4, RPS21, ZNF395, RBBP6, NNT, LSG1, NR4A1, SLC7A14, MGMT, ZMPSTE24, SHROOM3, ZNF503, RIPPLY2, SERINC3, DENND2B, MT1G, THAP6, CKAP5, ING3, RAB3GAP2, CS, HNRNPR, SFXN1, RGS16, MEIS2, REEP3, ASCC3, FBXW11, GEMIN8, SLC39A6, NHLRC3, GALNT8, ZNF593, LNPEP, SYAP1, ARRDC3, B9D1, ARID1A, GP1BB, GADD45A, CEP290, B4GALT4, AKAP13, MAPK8IP2, PRH1, OFD1, ZNF207, MYO5A, MIMS2, REX1BD, NSF, SF3B6, INS, HNRNPU, CPPED1, RLIM, SAR1B, RPL22L1, SORL1, MBNL1, ZNF37A, SLC11A2, SPAG16, FBXL16, RTL6, FEM1B, MPPE1, IFT81, ZDHHC14, ZMAT3, PRKD3, DOCK7, ID4, COMMD4, MRPL53, CMTM4, PURA, NOC2L, TAF9, CD46, FAM133B, PEMT, UBTF, BOD1L1, HLA-E, HUWE1, LGMN, PPIL4, DCAF8, GLIPR1L2, MIGA1, IFI6, CPD, PIGM, CCNL1, ARLN, CYFIP1, SNX1, MTHFD2L, NOP10, GNB5, ZNF322, CIC, TXNIP, TMEM87A, NUCLEOLIN, IDH3G, MOSPD3, ARL14EP, EPHX1, NME2, TP53I3, ZBTB41, UBLCP1, MEST, KDM5C, FURIN, GBA1, ROM1, POLR2J3, LGALS1, CTSD, SOCS4, IDNK, CCDC186, CPNE1, IREB2, JUNB, EDEM1, COXFA4L2, FUS, XPR1, WASF2, TRAPPC8, STK4, TRA2A, APMAP, USP25, SREK1IP1, TMEM51, USP34, MIF, CRYZ, ENSA, VPS45, DUSP3, CKLF, BCAP29, FYN, CNKSR3, NDUFA6, COTL1, FAM174C, TRIO, FSAF1, SLCO3A1, ENTPD4, FASTKD1, DPP6, TJP1, RGS17, ATP2B4, BEX4, COMMD10, ADAR, ARHGAP21, HIKESHI, PLEKHA1, KAT2B, GNAL, LYPLAL1, SPP1, SPATS2, ZNF24, AP2B1, NIT2, JMJD1C, UBA1, CLSTN3, TRIB1, VAT1, ARMC10, HSPA1B, NUPR1, SLC35E3, LGALS3, ZFAND5, CALCOCO2, PRKDC, RNF13, NSRP1, GSTP1, ENPP5, NUPR2, EPSTI1, BRWD1, SEMA6A, PPP1R1A, ARPIN, INO80D, FAM229B, MAF, RBP4, BCAM, ISCA2, RSF1, EMP2, FAM171B, P2RY1, SEC11C, EFR3A, DEPP1, GNS, SPRED2, CHD4, SST, PRMT9, TNFRSF14, CNPY4, ATL3, KMT2C, MPC2, AKAIN1, SYNPO, UMAD1, SH3BGRL2, ABCA2, ASAH1, IGSF8, SEZ6L, PPHLN1, GLRX, ADAMTSL2, MLLT11, RPLP2, CHRNB1, SSBP2, SLC25A53, PCP4, STAT1, REV3L, ARMCX6, TCERG1L, LMO1, ONECUT2, NUDCD3, MOSPD2, RGN, ZNF506, NR3C1, SLC6A6, GLCCI1, GIGYF2, TMED3, DMXL2, IQSEC1, POGZ, B2M, JMJD8, CRIPT, FAM13B, AGT, TAOK3, SUN1, RPRD1A, SLC5A3, UBE2Q1, PLCL2, ALDH7A1, ATP5F1E, BZW2, ACACB, COA4, TMEM167A, SERTAD1, DNAJB14, ACAT2, TAX1BP3, OTULINL, ATP13A3, PCSK2, WDR7, AKAP11, SYT11, RHOQ, CCL28, PHF5A, OGFOD3, ARK2N, KLHL8, FXYD2, PARM1, RAB5B, ENY2, RRAGB, APOL6, SIX3, WIPF2, HDHD3, SMG1, PTTG1IP, FDX2, CHD6, CRTAP, RNF157, CPLX2, PLEKHA6, KPNA6, DAG1, TUSC3, GAREM1, TCEA2, TRAK1, ALDH18A1, RCAN3, DCTN4, PLOD3, ST3GAL6, LRATD1, NCOA1, PLEKHA5, CD82, GLS, TEAD1, CD9, ZRANB2, SKIL, RNF128, HERC2, CDKN2C, STXBP6, FAM91A1, RPE, ZNF749, TSPYL4, RBBP4, NRP1, CNPY2, LLPH, ZDHHC24, FFAR4, HBP1, GDA, LRRTM3, TCEAL1, SZRD1, ZC3H7A, VPS13A, PRRG2, GALNT1, VMA21, SPATS2L, FNIP1, ITGA1, EDEM3, DNAJC21, CMIP, SSX2IP, DNAJC10, TRAPPC11, NECTIN2, MT-CO2, ZBTB20, TMEM176B, LYRM2, AAMDC, IRX2, TENM3, GNAQ, TTC14, SUPT6H, ZFPM1, SAMD12, DCUN1D4, ANXA2, PITPNC1, EIF4A2, SAMD5, ZNF226, CLSTN1, LRIF1, SEC14L1, CD44, DKK3, HADH, C11orf58, MEGF9, SMAD2, CPSF2, CFAP95, MPRIP, SEPTIN11, USP10, TOP2B, TIAM1, ALDOC, TRA2B, TMEM196, SOCS1, TMEM9, ACSL1, UBE2W, CERS2, MAP9, HMGB1, TRPC4AP, TRIM44, DDX6, TGFBR3, ANAPC15, GPM6A, SYNE2, RAB6B, HDAC9, CHCHD6, SYP, RBM39, RPS10, ATP6V1G1, SEM1, PRMT2, TSC22D1, CERS6, PAK3, PLBD2, ESYT1, MEIS3, ZNF580, SPTY2D1, NPC2, TFRC, ETV1, ISL1, RNF150, NOAZFP, EIF1AD, FTO, DTX3, ZNF576, TK2, AGPAT1, SKIC3, NDUFB1, BCAS4, MADD, RALGAPB, GPR155, TSEN15, IP6K2, CEP41, SERPINE2, PYROXD1, OS9, REG1B, JAK1, RBM18, TSHZ3, BAZ2A, PWWP3A, B3GALT6, GPATCH8, BCLAF1, POLR2H, DIP2B, RABEPK, GALC, SIX2, KIF1B, C8orf88, CHGB, ROBO1, ODAD3, NREP, PLD3, ENDOV, TSLIG3B, BMS1, NFE2L2, PTBP1, AK6, CDKN1A, REXO2, CKAP4, WDR25, ENPP4, PDE3A, RAMAC, SYT7, RPS6KA3, AQP3, LSAMP, UBE2K, TRAPPC6A, NECTIN3, NDRG3, PRKACA, CLTC, KDM2A, TMEM218, PRNP, DDX46, RUNX1T1, NR4A2, FOS, BNIP2, DNAH14, SLC12A5, MVD, SUGP2, ATP2C1, LIMS1, TFEB, LRBA, FOXP2, AGA, NUP160, LARP6, FBXO11, DDX42, PLAAT4, SNX14, UBR3, HDGFL3, SCN1B, YIPF4, SIL1, BLTP1, IDI1, SUPT16H, PAM, FKBP2, NUP210, WWOX, RNPEPL1, PLCB4, ANKRD17, HSD11B1L, BROX, SMARCD3, EPC1, FTH1, CFC1, CPQ, PPP1R10, SKIC8, SRSF1, SELENON, PAXX, MAP1LC3B, DISP3, SLF2, NAA38, DDX3X, APP, MRPL11, HSPB1, OMA1, ANKH, CTXN2, TMEM106B, CRELD2, PTPN11, MYL12A, LDLRAP1, POFUT1, NICOL1, SEMA6D, PDCD4, WDFY2, CHCHD7, FOXO3, FXYD5, MAPK13, DIP2C, STMP1, SRSF4, CA8, BPNT1, COMT, GKAP1, TEN1, ATR, PPP1R2, ST7L, PREX1, TIMM10B, NDUFA13, NAA20, G6PC2, ATP6V1D, LDLRAD3, TFB1M, ERRFI1, COQ7, C1QTNF4, AKAP12, PTP4A3, INHBA, OSTM1, CDC23, ITM2C, ZNF444, GAP43, THEM4, GCFC2, FXYD3, CDH22, AFF4, PPP2R5C, PEX26, XRCC4, UGGT1, GCA, CSAD, PRUNE2, SGPP2, TNRC6A, GSTO2, ARID1B, POLR2F, NSMF, HECTD4, CHMP2B, SDC2, ITGA3, THYN1, MOB1B, COA5, NAIP, PDE4DIP, C8orf33, SPON2, KCNE4, P4HA1, TUG1, ZFTRAF1, NTAN1, PSMB3, GOLM2, TXLNG, OLFM2, RFESD, SCAMP4, MRAP2, KLHL42, NUDT3, LEMD3, LIMCH1, CTBS, SCG3, CAND1, MECP2, AGPAT3, DTX3L, SAMD4B, SPTBN1, LDLR, STAT5B, PRKACB, LONRF2, DLG2, PAPSS2, RPH3AL, SMC3, MED13L, SENP7, TNFAIP8, DNAJC19, MYO1B, RNF216

Column: pone.0345359.s006.xlsx-Sheet1-Unnamed_2
Genes (888): TRUB1, CEBPD, VWA5A, SSBP3, ELF1, AP3B1, TBL1XR1, EIF4G1, SMAP2, EIF2B3, ROCK2, BORCS8, EXOG, MVP, CTNND1, RIC3, HSPA13, DYNLT3, TCAF1, CD59, RBFOX3, STMN2, RAB3C, LONP2, FBXO44, MESD, RAB9A, TMED4, ATXN2L, MRPS28, RADX, PUM2, TBC1D22A, FAT1, CUL3, GGCT, DCUN1D5, MLXIP, TMED6, LYRM7, APC, RNF19B, PCNT, RAB1B, PHLDA3, FNDC3A, CTR9, SARNP, CDKN2A, SH3YL1, RNASET2, MED6, ARSA, THNSL2, CIPC, YME1L1, TMCC1, SMOC1, EPHX2, ITFG1, IFT43, MED29, HSD17B14, RBM23, SLC35A1, TMEM138, MTREX, CCZ1, TMPO, STMN1, NAGLU, MAP3K4, RRBP1, PIK3C2A, MTF2, SLC25A13, ITPA, SPRING1, WDR36, NR1H2, SYNRG, SYT4, ROR1, RPRD2, COPS8, SNRPG, P4HA2, NRXN1, H1-2, TMEM50B, SESN1, NRSN2, NCBP2, CTSA, PWWP2A, FTL, TMEM59L, TCEAL3, ABCF1, EXPH5, PCSK1N, EVA1A, SLC30A8, MPV17, ARL15, CIAO2A, CD164, ITPRID2, PKD2, PCM1, NEDD4L, STRADB, STARD7, GNPTG, SMIM15, UFM1, ZBTB35, TUBA4A, UBE2Q2, REG3A, MAGED1, CEP350, PI4KA, ERP29, RAD21, ZNF302, QPCT, ATXN7L3B, RAB27A, SUSD6, ANKRD65, TUBA1B, TMEM209, HES1, DTWD1, UNC80, SCAF11, ZNF717, CLINT1, GFOD2, LGALS3BP, DCPS, LUC7L3, MRPS23, ABCE1, SLC60A2, DZIP3, TRABD, ARL5A, THG1L, GNPTAB, TASOR2, RPA3, CSTF3, NDUFA3, DUSP11, PIN4, DNAJC24, IARS2, MIMS1, HNRNPUL1, RTN4, ATP6AP2, TMEM107, FBXO9, MAPK9, DFFA, USP15, LCLAT1, THOC1, LRMDA, ATE1, NFIC, KLHL9, GINS2, CHPF, ICE2, BMP5, ZNF836, GSTO1, RINL, RABAC1, CACNA1D, PRPF18, PDGFRL, SUMF2, ALPK3, TANK, ATM, HOOK2, CD2BP2, BCAS2, HTATSF1, EID1, PDE10A, ASH1L, CD5, MTIF3, CLASP2, PLIN3, RWDD1, PON2, HIVEP2, MDM2, IFTAP, TENT4B, DENND10, HERC4, IGFBP2, SMARCA5, MAN2A1, SREBF1, NUAK1, CMTM6, MTX1, IRF9, JAKMIP2, BMERB1, CLOCK, ZCCHC2, CAMTA1, PCNX4, AHDC1, NENF, FDXR, SHPRH, LYST, ZNF75A, BBIP1, CADM1, AQR, KRTCAP3, CASP7, TCEAL9, PTGR2, ATP6V1C1, SLC7A2, NLGN1, PTPRA, PUS7L, FAM131A, CDS2, FKBP9, ARHGAP1, ZMYND8, CACNA1A, TMEM18, LDLRAD4, C19orf53, BRD10, DMKN, YBEY, ANKIB1, FZD3, HERC5, RPS28, TUSC1, HSPA1A, NOMO1, VLDLR, DDX17, FHIT, TMEM126B, BCL3, CEP57L1, TIMP1, CCDC47, FADS1, KLHDC8A, HDHD5, BDP1, DNPH1, USP1, TBL1X, AAK1, MAPK10, TANC2, HES4, TPM1, TMEM68, KAT7, NBEAL1, MRPL34, ELMO1, CITED2, SERPINA1, NFYB, MTHFS, PRDX4, SCG2, USPL1, ZBTB10, SEPTIN6, ZFHX3, CLN3, CACNB2, MBD4, SIM1, GCH1, NBEA, RAB17, SS18L2, POM121, ANKRD12, CD151, HMG20B, GCK, GTF2H2, ICA1L, CREBL2, GPI, SHISAL1, CMSS1, OXLD1, PPY, DARS1, BANF1, TENT5A, ORMDL2, PHACTR4, UBXN4, UPF1, SNRNP25, HMGN3, ACSL4, RASD1, ACAP2, RIDA, PJA2, CHURC1, HLA-F, TFAM, NOC3L, PTPN13, N4BP2L2, C14orf132, PHACTR2, MRPL36, SNX6, SUSD4, KCNQ2, ZNF770, PPP2R5E, S100A6, RPL26L1, ABCC9, DST, RIMS2, SYT5, LOXL4, CHCHD5, BLOC1S1, DNAJB6, ARF3, NPTX2, PHYHIPL, EML4, MAP4K3, RNF185, POLR2L, EP300, CEP44, PRG4, PRPF8, TCEAL2, SPPL3, SAMD1, COPB1, B3GAT3, ZNF268, FMN2, TMEM205, SLC7A5, PAIP2B, COMMD2, SOS1, DRAM1, ERGIC2, TULP4, SMYD3, PSMB8, MTHFR, KCNMB2, PAPPA2, SCPEP1, SYT16, IGFBP5, RCN2, RAB2B, RPAIN, TMEM267, SPACA6, ZC2HC1A, NUMA1, COMTD1, ARHGEF12, CTSB, TMA7, LTBR, SPC25, FEV, TLE5, BSG, ARID3A, RAB14, GAS2, ZFP36L2, SETD4, SNRPF, PCDH17, RAI1, ZNF483, XPC, NEURL1, PROX1, JPT1, STX6, CTCF, ABR, PGLS, ATRN, LMBRD1, RPL38, DDX27, TACC2, WDR82, CELF1, CARMIL1, TRMT13, HPCA, KISS1R, CAPS, MGST2, LPCAT3, NASP, METTL18, RNF20, PPP2R3C, SF3A3, PNLIP, SMIM1, MPP1, HMGCR, ELP3, COX6A1, PNPLA4, GFER, ZNF512, C9orf40, PPP1R9A, PAK2, F12, GADD45GIP1, CASD1, ZBED5, ZFP90, ARMCX4, BCOR, PPME1, ELP6, ARHGAP18, SLC43A2, AUH, MIA3, SLC8A1, MRPS21, NRCAM, DHX30, PTRH1, YTHDF3, RABGAP1, RARA, MAN2B2, PLOD2, ABHD14B, PLXNA2, ZNF814, CMC4, DDX3Y, TASOR, MAN1A1, DYRK2, UQCC3, ANKHD1, FHL1, LAMTOR3, LRPPRC, LRP10, H1-4, TRIM69, HLTF, ATF6, NUDT14, CELF2, SRGAP1, CLK4, BACC1, TRMU, MAGI2, GUCY1B1, TM9SF2, LIX1L, C19orf25, SLCO5A1, GPAT4, THBD, PHF3, GSTK1, N4BP2L1, BAZ2B, SLC39A9, WDR11, PDK4, DENND11, RGS4, HSPE1, MCF2L2, MAP3K2, PCF11, LCA5, LRWD1, TMSB10, YAF2, NOVA1, GGT7, NPEPPS, CALD1, CALY, ROBO2, PCMTD2, SULF2, NPRL3, ATP2A2, TUNAR, ID1, BRD8, MTPN, ELK4, XPO1, KIAA1586, PPIA, ARB2A, EMC10, ATRX, BRIX1, WSB1, CREB3L1, IRF1, MCL1, TMEM192, SSR4, NFKBIA, ITGAE, SRGAP2C, SKAP2, VAV2, DNM3, ZYG11B, APBB2, MRPL52, SHROOM1, SNRNP70, SREBF2, NAGK, ETS2, ZFYVE21, CPEB4, FDPS, CCDC110, DDX24, TGFB1, EMB, METTL21A, MAN1A2, PHTF2, MRPL23, RPS26, MUC13, DHX15, TXLNA, TTR, FSTL4, NDUFA11, PHIP, S100A13, TGOLN2, RNASEK, KCNH2, SDK1, THUMPD3, ZNF626, ATF1, GLA, BHLHE40, RGL3, MTLN, PNMA2, C1RL, CAST, TM4SF4, MYEF2, DTD1, TMSB4X, SRSF11, HEXA, VPS13C, HNRNPA3, PODXL2, IDH3B, CCDC34, TMEM160, CETN3, LYRM9, CBX3, PDS5A, SGIP1, GC, ANO5, TRAPPC9, IFIH1, USP48, FSTL5, ECHDC2, F10, M6PR, ABCC5, GLMP, ZFP91, MISP3, ERGIC1, NKTR, NPY, CD63, CAMK2B, NUDT7, RNASEH2C, CCDC88A, NFIA, CNN3, AK3, QKI, ASF1A, SLC25A46, MID1IP1, SUMO2, MDK, LAPTM4B, PTPN1, SRSF8, RXRG, HMGN1, TP53BP1, NEO1, MSANTD4, NUCKS1, XIAP, CACNA2D1, RAP1GAP2, MAP2, SYNGR4, TMEM8B, TIMM9, TOR1AIP1, CHID1, SGSM3, FNBP1L, STARD10, THAP1, EXOC4, VMP1, ZBTB38, CTBP1, EXD2, MED16, CYFIP2, FAM135A, RSRP1, LENG8, STAT3, DSTYK, ZDHHC5, SRD5A3, SAAL1, PLAC8, PGAP4, YWHAG, CLDN7, QSOX1, PIAS2, BCL2L1, NUDT9, GNG2, ARFIP1, MRPS14, ESF1, THAP4, THADA, ATG12, MSN, MIER1, UBR2, EIF1AY, SLC75A1, SLC26A2, IQGAP1, RTBDN, MFN1, SETBP1, FYCO1, SNRNP200, MINPP1, CRIP1, ANGEL2, WDR73, WASHC2C, MYO9A, ZNF33A, SCRN1, SLC38A4, CHN1, KLHL24, MMAB, SLC4A10, SNRK, RAPGEF1, RSBN1L, IFNAR1, PIK3R1, SNRPD3, MMP24OS, NDST2, SPTBN4, ZNF638, PDK3, ARID2, USP9X, HTATIP2, TAGLN2, ZNF761, SPTB, PDZD11, CCDC50, RIN2, FAM234A, DAAM1, LRRC24, TIA1, TMEM176A, TRAPPC2L, AKT2, TMEM87B, SLC15A4, IMMP2L, LDOC1, MORN4, ZFP36, PRRC2A, PKM, IST1, MRPS17, PRRC2C, ALCAM, ZNF264, THNSL1, MACF1, KRABD5, ASAP1, OST4, LYRM4, CDH1, SBF2, DIDO1, MAP1LC3A, ARHGAP5, DDR1, SOCS3, HS2ST1, SMARCA2, CTSL, ASRGL1, TMOD2, DCAF7, ORAI3, ARL6IP5, LIN7C, GNAO1, NUDT4, SOX4, OGDH, PCLO, RAB6A, HIVEP1, RNF146, FNBP4, PFKP, RGP1, CCDC125, TMEM64, NME3, HNRNPUL2, GSPT2, WDR59, PSAP, YPEL2, CNOT2, TRIOBP, HMGN4, RHOC, WWC1, CEP162, BLTP3B, BACE2, GRK3, ABHD10, PEX39, UBE2G2, GNG10, MAGOHB, ATP6V0A1, ACACA, CTSF, RABGAP1L, SHISA5, MLLT6, TSPO, GPX3, RAB10, C5orf63, BEX3, MPI, ANGPTL2, POMGNT1, GAD1, CTTN, SVIP, PURB, NOL3, IL20RA, HLA-B, SPOP, RAB29, PYURF, FAP, KIAA2013, TMEM245, GPRASP1, TSPAN31, KCNJ8, WDR26, BEX1, NOL8, FUBP1, NPNT, CERK, ZNF480, SNX19, ZNF286A, CDK13, CHCHD1, MFSD12, NCOA3, SERPINH1, SMIM20, TNS1, BIRC6, RRM2B, MAML3, ESRRG, ENTR1, TNFRSF11B, ATP6V0E1, VPS26B, YWHAZ, DNASE2, SMAD5, FNDC3B, ANAPC16, DDT, IDS, EIF4G3, IRS2, NME4, SGCE, NFASC, BRD2, RNF220, RHOBTB3, SLC50A1

Column: pone.0345359.s006.xlsx-Sheet1-Unnamed_4
Genes (895): KRAS, STK32C, PTPRN2, BIRC2, PACSIN2, GRIA3, AHI1, TOGARAM1, U2SURP, SLC39A13, YTHDC1, CCDC28A, HNRNPA1L3, KDM5A, RSPRY1, MRPL50, FAM8A1, MRRF, TSPAN12, MAPT, ZCCHC10, CDH2, LAMC1, CCN3, MYH14, RALGAPA1, TRIP12, NEMF, DPYSL3, SLC39A8, MYT1, KBTBD3, SRSF6, CYBA, ELP5, CEP126, DPY30, DECR1, MSI2, VKORC1, LARP1, STMN3, PBX1, EXTL3, SLC39A1, SOBP, SRSF7, SPAG4, TGM2, GLG1, NSMCE4A, FAM120A, KHDRBS1, ASXL2, SDHD, B4GALT5, INTS6, KLF10, NRDC, TSC1, SPG7, METTL16, IRF2BP2, PRSS3, ITPR3, SPACA9, STXBP5, IGF2R, ZNF599, DENND4A, AKT3, PSENEN, ATP10D, SPRYD4, ANTKMT, GRINA, ARHGAP29, CD47, CNBP, SV2A, TUBGCP5, RORA, SPATC1L, KCNK17, NIPBL, AOPEP, RAP1B, POMC, ACVR1C, CTRC, YLPM1, CSNK1G3, MYCBP2, CAPZA1, GTF3C1, AZIN1, GADD45B, SNRNP27, HMGCS1, ZNF141, STIM2, CELA3A, LSM6, RANBP2, WDFY1, DEF8, PRR7, TWSG1, VIM, TTL, C2orf76, MYL5, BRD3OS, AMDHD2, ST8SIA3, DACH1, MLH3, MIDN, ABLIM1, ZC3H6, DESI2, ATF7, EIF3A, C5orf15, PDLIM4, CSTB, TUT4, SUPT20H, MYOM1, HECTD2, ZNF493, HNRNPH3, EDIL3, EFHC1, KPNA5, MYT1L, IER2, LNPK, YPEL5, XRN2, G3BP2, H3-3A, TOLLIP, VWDE, CEP15, CDADC1, UBE2L6, TMEM45B, APOH, PHTF1, NCKAP1, KIF13B, SYS1, LIMA1, PRXL2A, LEPROTL1, NSD1, TJP2, MCM3AP, HERC1, TIPIN, C2CD5, SCARB2, EPM2AIP1, ZDHHC21, EMC6, MED13, CPA1, INO80B, SLC35G2, PCGF2, NCBP3, DEMA1, SMARCA1, RUFY3, VAMP3, TBC1D30, ATRAID, TMEM178B, PGAP6, TMEM256, DYNLT2B, CHD2, TMEM50A, MARCKS, PLCG2, CHORDC1, NDUFS1, TRMT9B, BRAF, GUCY1A1, PRP4K, PSMD10, SRSF2, NF2, STXBP1, NUCB1, DAPK1, RPS27L, SMAD4, RIT1, ECE1, PRCP, CCDC88C, WAC, AKAP1, TMCO1, ZNF248, PDCL3, DHX32, CELF4, NT5C, NDRG4, CFAP65, C6orf62, NCOA2, SLC39A3, UROS, GART, MR1, KHSRP, FDFT1, CSNK1A1, TUBE1, SNAP25, CD14, TMEM158, CA11, DESI1, LMO2, CCDC93, SIAE, ATP5ME, MAPRE2, SATB1, FBXW7, SESN3, PRXL2C, DEDD2, CMTM7, FBXO21, TPM4, CCDC28B, CPLX1, PLEKHM2, APLP2, RRP36, FAF2, GMPR2, KSR2, STN1, TMEM164, SPEN, ID2, SREK1, SIRT2, GNG5, CBR4, MT-ND6, BTG2, MED28, SRSF3, TPGS2, GBF1, EPN2, LMBR1, RTN2, BET1L, ZNF254, SCAND1, SKI, CFL2, ABI2, GGH, TSHZ1, MTR, TSTD1, CHD9, PHKB, ORAI2, CMC1, DNAJA4, IFT88, PREPL, CUL4B, COL1A1, CDK12, OSBPL8, ZNF827, CCDC25, DNMT3A, LPP, LAMTOR4, FOXO1, RIF1, SDCCAG8, ZNRF1, COA6, GRN, DUSP5, GSTM3, CPB1, DMAC1, AGO2, RAPGEF6, COX20, MBNL2, MTMR9, UBAP2L, TCEAL4, SAT2, ERLN, TMEM61, CLNS1A, TAP1, DICER1, ISCA1, C2CD4B, RNMT, PLXNB2, MKLN1, SNAPC3, MAST4, RBM3, LGALS8, PPT1, ARFGEF1, NTMT1, PGM2L1, FZD6, GINM1, RIMBP2, CDK6, RBM6, RBM12B, MAPK1, TAF15, ZNF146, LAMP2, NSUN6, RBM25, POLR2B, TSLIG2, UROD, MYO3A, GRIA4, PTPN20, TCTA, OGT, EFCAB14, NEFM, SERINC1, ATXN1, CHCHD10, CLIP4, ELOVL4, KIF5C, ELMOD2, ZMYM2, NDUFC2, TMEM106C, ZFX, CLGN, RSRC1, ETV5, EPB41L3, SF3B3, ACYP1, IGSF1, GRIN2A, PHC3, CLDND1, RTL8C, KLC1, ITGAV, GOLPH3, COL27A1, PSMB9, RNF11, RBM22, TM7SF3, PNISR, GLB1, AK2, TBC1D5, ARX, SLC36A4, CCND2, FAM177A1, SRFBP1, PPP1R12A, ACIN1, CLPS, ANP32A, KANSL1, AP1S2, HACD1, H3-3B, ENOX2, EPAS1, ARL8B, CARF, NDUFA1, NOP14, ATP7A, TSPAN9, ZNF90, INPP5F, RTN1, WNK1, LAMA5, ANKRD49, SF1, GAA, TMEM131, RXRA, ZC3H13, PRDM2, ITM2B, ZNF189, GABARAPL2, WNT4, PAFAH1B2, RPL36AL, POLR3K, SLC35H1, ALG9, NCALD, LSS, XRRA1, TET2, EEF2, NAV1, CCDC112, KIF5A, SLX9, LRFN3, LDAF1, PABPN1, UBR5, PLS1, DUSP1, METTL27, TRNAU1AP, TBC1D9, RETREG1, EGR4, CCAR1, C4orf33, ZHX1, SCP2, WASHC2A, SPIN1, GM2A, PARP8, SHFL, PIGF, TXNDC15, PSMG4, DNAJC7, CD320, WBP4, RUFY2, ACOT13, ZNF664, ATP5MJ, CTRB1, LRPAP1, PTAR1, MVK, MTSS1, GGCX, EPS15, SH3BGRL, AP3S1, NECAP2, SFT2D2, PTMS, FGF14, EPC2, SMIM19, PPIL2, ZFAND3, KMT2A, OXR1, TOX, MCEE, LAMTOR2, TMEM238, IKZF4, LENG1, SCAF8, HP1BP3, DNM1L, SOCS5, ATRNL1, AGGF1, FBXL17, TNRC6B, C2CD4A, HDIP1, UGCG, UQCC2, PMEPA1, TCEAL5, FAM222A, CD55, HSD17B11, RPAP3, MRPL55, UBTD1, BEX5, ADAM10, JOSD1, BNIP3L, GPNMB, SDF2, LSM8, SFTPA1, NAGPA, MFSD6, ANXA4, ITSN2, SOX5, NPW, SDF4, SRI, DDAH2, CERT1, HERC3, GRIPAP1, SGCB, RWDD3, UBE4B, DIAPH1, ZBTB4, PAGR1, TSPYL5, FGD4, RALGAPA2, SLC38A10, CD99L2, CAAP1, DNAJC15, SORT1, GALNT10, PCYOX1, PAFAH1B3, ZNF292, FAM219B, FADS2, MICU3, THAP12, FMN1, LRRTM4, LCOR, KIAA0586, LYSMD3, ZMYM4, ARFGEF3, ASXL1, PBDC1, CHRNA5, MTUS1, BTG1, CAMK2D, TRIM56, THEMIS2, SLC4A1AP, USF2, DGKB, CRB3, MRPL57, CLCC1, CCNL2, NCOR2, SORBS2, STRN3, CRNKL1, JAM3, CD68, CBFA2T2, ZCCHC14, NIT1, PRPF39, STX17, STARD4, WRNIP1, RFT1, KLF6, PPP3CA, MSMO1, CLEC11A, NCSTN, SRSF5, SHB, GOT2, MRPL43, TRPM3, ATG7, EP400, C11orf71, FOXN3, MFSD1, SNCA, TENT2, GATAD1, SMCO4, GUSB, BMPR2, TMED10, C12orf76, ZNF281, ABHD12, ARMCX1, VPS41, NUDT5, COL6A1, RNF19A, GPBP1, MITD1, ERLIN2, NUFIP2, KDSR, CCND1, TTBK2, PRSS23, ADGRG1, SLC41A1, FAM174B, ARHGAP35, AEBP2, IFNAR2, CCPG1, SH3KBP1, CUX1, UBE4A, SUDS3, IAH1, PNKP, SQLE, ARHGEF3, CCDC66, JADE1, ATPSCKMT, FDX1, ACO1, PEG10, EFNA5, PCSK1, REEP1, LIG4, FAM204A, PRKCE, ZNF721, MDP1, TRAPPC2, MED31, SPPL2A, POLR1H, NSG1, EFNB3, BEX2, CHRAC1, PRPSAP1, SEMA4B, SERPINI1, PUM1, SMC2, TM9SF1, TMEM181, BICD1, COBL, FRYL, ARMCX3, CCDC181, ZC3HAV1, CHM, PNKD, AGL, RAB8B, GEMIN6, SETD5, IFNGR2, KCTD12, GRAMD4, RNF103, POGLUT1, CHD8, MRPS16, GPBP1L1, ACTG1, AFTPH, HNRNPA2B1, DAZAP2, POGK, CALM1, ARHGAP44, EHF, SMPDL3A, MAT2A, CYB5A, NTAQ1, ZMIZ1, MAP6, PDS5B, S100A11, TAOK1, NCAPD3, PHF14, CYP51A1, NUDCD2, BRD4, ZNF462, WDFY3, DPP7, PPP1R8, KIF2A, CLPB, TTLL7, SNX10, USP51, AKAP9, CERCAM, MT-ND3, MAN1C1, PRUNE1, TFF3, EIF1AX, CIB1, RCN1, GPALPP1, NOPCHAP1, PRRC2B, DDX25, COG2, PKN2, STOM, PALM2AKAP2, NEUROD1, IFI30, PRKAR2B, RRP15, FXYD6, HELZ, IFNGR1, RORB, GAD2, GARIN5A, UFL1, KAT6A, AGAP1, DDIT4, FRY, CHD7, EEIG1, LAMTOR5, FER, PIGT, SPINK1, NGRN, ATXN2, PTPN23, MRPL18, RAB11B, TEFM, TOMM7, TWF2, RNF213, SCGN, PANK3, MRPS12, QSOX2, ABCA5, OLFM1, SMIM7, TIMP2, CRTC3, SIPA1L3, PARP4, ELF2, PCNX1, PGAP1, SLC23A2, CWC22, TBC1D8B, DYNC2LI1, SNRPN, MRPL19, CDIP1, UBE2A, PGR, TMX4, NDUFS7, DERL1, CPA2, SRSF10, PCSK7, MED11, ZBTB44, OBSL1, KDM5B, CNTN1, DNM1, MATCAP1, ITPK1, RERE, INSIG1, NMB, CCDC159, CEP170, POLK, PFKM, ELL2, RBP1, SPINT2, MFSD11, CLCN3, RMDN1, PKIG, C8orf76, ORMDL1, ODF2L, PNPT1, KLF13, NHLRC2, KIF13A, CTRB2, DPF2, SLMAP, WASHC5, VAT1L, CENPV, GRM4, CFLAR, PCYT1A, APEX1, CDCP1, BPNT2, MXI1, REG1A, KMT2E, DLG1, PCDH7, WDR33, POLR2A, SP100, SF3A1, SLC25A23, IL6ST, NF1, VEZT, TMEM200A, EZR, SUCLG2, FAM20B, ATP2B1, MED19, FKBP7, ACTN1, AGPAT5, CELA3B, DYNC2I1, CREB3L2, EEF1AKMT1, CREBRF, GTF2H5, ZNF793, DGCR2, GPATCH2L, DUSP4, DDA1, STEAP2, ARID4A, APH1B, ATP6AP1, BAD, TOB1, CPNE4, RHOB, SEZ6L2, MBD5, NDUFV3, GNPDA2, GNB2, TMEM123, MRPL51, EBP, LARS1, DUSP23, ZNF780A, DUT, MRPL40, IL13RA1, SYNE1

Column: pone.0345359.s006.xlsx-Sheet1-Unnamed_8
Genes (859): ASB1, EPDR1, CCNT1, TOR2A, RYK, KRT7, TESK1, MXRA7, DDX39A, F3, ERGIC3, BAZ1A, RC3H2, RPL34, STAT6, RBM47, TKFC, MON2, PHF21A, PRDM4, TFE3, CD24, COPG1, SLC25A37, CBLL1, VMAC, AGTPBP1, MYLIP, CMBL, MTPAP, ARMC1, RBM33, TRIM37, NSUN4, HERC6, UNC119, PHLDB3, MT-ND2, AP5M1, CANT1, RNF214, SEH1L, GPR137, RNF169, UBXN7, RUVBL1, FERRY3, CASP4, RAB15, PGD, PMM2, NECTIN1, NISCH, DHX8, BRD9, UPK3BL1, ERCC4, SLC25A51, ZNF557, AP3B2, PBX3, EXOC2, ATXN7, PGM3, AASDH, FITM2, ALG8, METTL4, GPR137B, LRP12, NAV2, CCDC97, PANK2, KIAA1958, ASB9, ZNG1B, DOLK, TMEM63C, MAPDA, EIF5A, KLHL5, IRAK4, STRADA, MYNN, POLR1F, UVRAG, HACD2, FKBP5, GFM1, ZNF318, METAP1, UBR1, QSER1, METTL6, DOP1A, FKBP15, DDHD2, MOGS, NAGA, ABL2, C9orf72, MTHFD2, ATAD3A, RC3H1, KLHL12, ZSCAN30, ATP8A1, SLC71A1, MFSD8, ALAD, UBXN8, GSE1, RMC1, HIGD1A, SNX8, SUMF1, PPCDC, CDKN2AIP, FAM167A, OCRL, CLK1, GPANK1, PTPN18, ATXN1L, GTF2H1, PDE4D, MLLT3, RAF1, SMC6, MACC1, ACVR1, ZNF181, TMEM69, THAP2, DPM2, TRNT1, UNC45A, ZMAT1, UBE2M, RNF149, DNAJC13, PHB2, LYPLA1, PDSS2, RNF34, HMOX1, N4BP2, ACP6, RAC3, CEP78, MPDZ, ACADS, SMG5, GTPBP10, CCR10, RNF126, ARV1, SCMH1, RRAS2, PSEN1, PICK1, PHF2, CERKL, ERCC6L2, CRYBG3, FCF1, TRIM9, ZNF677, TBC1D4, SLC35E2B, ZBTB24, IRF2, HERPUD2, KIFC2, HCCS, SMG7, RBM5, ACAD11, TRMT10B, PEX1, ABHD18, ZNF568, CAPRIN2, DHRS1, CDYL, NRP2, PHRF1, FAM13A, PSME3, RCBTB2, ATL2, IRF2BPL, ZNF708, GIT2, PFKFB2, KICS2, RELL2, SETDB2, GNAI3, GNAI1, MXD4, MAX, BCL2L13, TP53INP2, EXOSC3, NAXD, TSR3, FAHD2A, RUBCN, HMG20A, ADRA2A, ENTPD6, MAP7, PLEKHM1, MT1E, CDK5, ANXA3, SEC23IP, DNMT1, HUS1, PAXBP1, RANBP9, NAP1L2, ZNF608, EXOC6, TMEM243, UIMC1, CLTRN, CNTLN, TAF1B, KBTBD7, SMG9, CBFB, DYNC2H1, CAMK2N1, AP4M1, CEBPB, HPS3, PHKG1, DEUP1, NFX1, MRPS11, HECTD1, DZIP1, CAMSAP2, PCBD2, STPG1, DDB2, EPB41, MCCC2, BACH1, PEX11B, MTG2, AP3S2, IL17RB, CIROZ, SLC25A12, DECR2, SIRT1, RBL2, PIP5K1A, TNRC6C, IKBIP, H2BC21, DUSP8, LSR, TOB2, WARS1, KAT5, THUMPD1, CHST8, C1orf216, SRP72, B3GAT2, WDR89, LRCH4, POMT2, SLC35F3, COG8, KCNB2, REEP4, EIF2S3, LCN12, PIGV, NTHL1, WDR12, PTER, SGTB, BTAF1, PDZD2, USP40, CASK, PRR15L, PEA15, TCAF2, ZDHHC6, PDE6D, TYSND1, GARRE1, CTSO, SIPA1L1, RAD51D, MSL1, SLC16A12, SRGAP2, NFATC2IP, MRLN, PXMP2, ZZEF1, SNX17, ZNF394, ETNK2, GATD1, HDAC5, OTUD5, C11orf24, DLK1, KDM3A, SENP2, MAFA, HSPBP1, EIF4EBP3, ARL4A, GSK3B, MTSS2, ZFP36L1, SYT17, SMAD9, TTC21B, FBXL8, CPLANE1, EBNA1BP2, INTU, KLHL7, NUP35, SLC35D2, ATG13, PBXIP1, SECISBP2L, ENPP1, DAPL1, TBCK, PPIC, DPH6, FKBP1B, BKGD, RAB24, PMS2, MTHFD1, KRABD2, HNRNPA0, MYSM1, SPG11, TMEM37, RITA1, DMXL1, SLC30A1, PHOSPHO2, NIN, SEC16A, MKNK1, REEP2, UBN2, UNC79, NOL11, RAP1GAP, ZNF609, EIF4B, KPNA2, AP1AR, ABI1, UNC119B, NAT9, PACS1, TIMM21, MARVELD2, STEEP1, LPCAT1, MACROD1, VARS1, BCCIP, VPS26C, ST3GAL3, FAM117A, MMP7, TMEM161B, FASN, ZNHIT6, TRIM13, BID, NMNAT2, FOXK1, SPIDR, SACK1F, PGBD5, GZF1, ZFYVE27, HDAC8, RASGEF1B, KLHL27, PARP14, STK33, FBXO48, ZBTB25, RNF187, BOLA1, SLC37A4, LMBR1L, ATF4, MTFR1, CDC50A, CNOT1, FKBP14, UBE3B, NUMB, NADSYN1, TGFBR3L, RTCA, STX7, TRAK2, KIF9, ABCB8, MESP1, JUN, EIF3D, JADE2, FBL, SPG21, PIK3R3, XAB2, CXorf38, PIGO, SPRTN, BCKDK, SPSB1, FICD, BLOC1S4, CACNA1H, MFF, ZDHHC13, TSLIG3C, HPS5, COXFA4L3, DNER, ZNF260, ARL5B, LRRC57, HLF, ZNF747, STAT2, PTBP2, RABL2B, MROH1, FAM199X, GNE, GNA13, CEP83, ZNF875, ANKRD54, CES2, DDI2, SLC25A33, PLCH2, MED30, MPP2, ZNF737, AKT1S1, ZNF224, USP32, RAB40B, FIBP, SH3PXD2A, TCF7L2, GLYR1, NOSIP, TSPAN7, SAMD8, PPP1R14C, CDK5R1, LENG9, COX7A1, KDM4B, ZNF165, TMEM127, NEIL1, AKR7A2, CLIP3, SIN3A, ZRSR2, SOCS2, HILPDA, SCN3B, N4BP1, SMUG1, CSRNP3, NFKBIZ, ILF2, IMPDH1, TOPBP1, NT5DC2, MTHFD1L, UBQLN1, CASTOR2, ZMAT5, FUCA2, FBXO28, SHKBP1, USP36, MARF1, BIVM, NARS2, PDE8A, ANAPC1, GIPR, CLCN6, NABP2, LONP1, POM121C, IRF6, TFB2M, SYNJ2, EOLA1, DDIT3, ZNF197, VPS35L, RNF14, PPL, SPNS1, WDR20, EIF4EBP1, TRPM7, TMEM185A, TUBB3, RPUSD3, PLXND1, C16orf95, ZNF10, CTDSP2, KIF12, CNNM3, LACTB, LPIN2, GGA2, EOLA2, TOPORS, PPP4R3A, KIAA0319L, SLC7A1, NACC1, SLC35A3, SLC25A17, SP3, CELF3, ACSF3, KIAA0513, FBXO4, PPP4R1, TBC1D14, NAPG, ECPAS, ZDHHC9, TM2D3, MTMR7, ZCCHC8, KCTD3, GABPB2, CSPP1, C17orf100, HAGHL, PITRM1, CRLS1, DVL1, MIOS, DNAJC16, ME2, SLC18A2, ERF, JAZF1, TP53INP1, EXOSC4, THUMPD2, ARL6, SGMS2, MAPK14, CCDC43, MTMR3, ISY1, DLG5, GOLGA7B, TBK1, STIM1, CAMKK1, ME3, IGFBP3, RASA2, CCSER2, NUP37, GLIS3, BCAT2, TUBB2B, LTBP3, ACP2, ARRB2, TBC1D24, DGCR8, METTL15, INAFM1, YKT6, ESR1, ATP1A1, EID2B, STAG1, AIRIM, RTL8B, ZNG1E, IL32, NFYC, SETD2, TRPT1, GLRB, PPP1R36, SLC37A3, DSE, FAR1, GCNT1, DENND5B, TLCD5, ZDHHC17, CDKN1C, NIPA2, TANGO2, QTRT1, GAPVD1, RCC1L, NHERF1, LRTOMT, SLC38A2, ZNF277, MBTPS2, NCOA7, TEX9, MANEAL, CRADD, CREBBP, MECR, STK3, SMC1A, COG1, ITPR2, RPAP2, AKTIP, RAB9B, PSPH, SMARCAD1, KLHDC10, P3H3, SLC25A5, ZFC3H1, RANGAP1, TRMT10A, SMG6, CYYR1, NAAA, GPSM1, TTLL3, VCL, PKIB, MAP2K4, CLTB, SLC35B1, RBKS, SLC35B2, WASHC4, TAPT1, GNL3L, PDPR, SLC25A16, AGAP3, FAM53C, LMNB2, ADI1, SMARCD2, EEF2KMT, OSBPL10, NKAIN1, OSBPL9, PDXP, BCKDHA, ZNF121, KLHL23, SLC25A32, GNA11, TALDO1, FBXO31, AMZ2, PMPCA, D2HGDH, SMARCD1, INSR, TAB2, TUBG1, FBXO41, ARFGAP2, CYP27A1, NAB1, TRAF4, FANCL, PRPH, BAIAP3, MANSC1, SLC39A4, ZMYM5, ERCC3, GABPA, TERF1, RBFA, CUL4A, DLG4, BTD, TIGAR, ST3GAL2, YEATS2, KMT5B, RPS6KB2, B3GALNT1, PRKCI, SLC41A2, FAM217B, KIF1C, ZNF346, SIK2, GOLGA1, UBE2E2, GDI1, WHRN, UTP6, GNPAT, HMGXB3, BEND7, FMR1, INTS12, FAM228B, FAM24B, G6PC3, HEXIM1, VPS50, ATP6V0C, PHF12, PIK3R2, TNKS2, LRRC28, SCRN2, ZNF791, ANO10, RICTOR, DHX57, SCGB2A1, ZNF84, PDLIM2, KCNJ6, UCP2, TUBB4B, CPEB1, GALNT2, UBE2G1, ENO1, ZC3H8, ESYT2, ATF6B, ZNF397, POU2F1, EPB41L4B, DPP8, DCAF5, PEG3, SLC25A28, IKZF5, E2F6, MAK16, GEMIN2, NEK7, SZT2, PIK3CA, RNFT1, NMI, FOSB, HCFC1, FLNB, HAPSTR1, VMA22, RRS1, SAMD3, CRABP2, ATF5, PPP1R3F, ZNF830, ADM, SUPT7L, FAM120B, RNF111, LRRC49, TCF20, MAGI1, GTF2F1, IMPDH2, CHERP, SIRAL2, CCDC127, GMCL1, MBIP, CDIPT, MXD1, BAG3, ARHGEF28, EXTL2, RIPOR1, B4GALT7, TAF2, HEATR5A, IPO8, GORASP2, RSU1, MRPL10, PPM1H, UBE3C, CCNT2, ALOX5, NIP7, TRIB3, RNF2, PLK3, MINK1, C6orf47, NEK9, PKNOX1, ATF7IP, UBALD2, SLC71A2, YIPF1, INO80E, PPP3CB, MSL3, ARFGEF2, TRMT5, WHAMM, CCS, CYB561, FBXO27, CXADR, RAVER1, POLR3A, CDK2AP2, CCNK, PCGF1, ADAM15, GMPPA, MED14, ZFP14, ETAA1
